Paper: PMC11565831
Source: Rummagene, which extracts columns of genes from supplementary tables. Genes are given as human symbols even where the study used another organism, and not in the table's order.

Column: nihpp-2024.10.24.620086v2.nxml--RT-PCR
Genes (15): MFN1, HADHA, NRF1, GDF15, PCK2, TFAM, PPRC1, LEAP2, COX4I2, OPA1, MFN2, FGF21, POMC, UCP2, NPY
